Paper: PMC12454923
Gene lists read by software from the paper's tables and supplementary files (Rummagene). Names were converted to human gene symbols, whatever the organism studied; row order is not kept.

Column: JEV2-14-e70164-s002.pdf-0-SYMBOLS
Genes (22): A1BG A4GALT AADAT AAMDC AARD ABCA6 ABCA8 ABCA9 ABCC1 ABCC3 ABCC9 ABCD1 ABCF1 ABHD14A ABHD14B ABHD16A ABI3BP ABLIM1 ABTB1 ABTB2 MARCHF2 MARCHF3

Column: JEV2-14-e70164-s002.pdf-1-ACAA2
Genes (29): ACACA ACAT1 ACBD4 ACER2 ACHE ACKR4 ACP2 ACP6 ACSF2 ACSL3 ACSL5 ACTN1 ACTR3B ACVR2B ACVRL1 ADA ADAM23 ADAMTS12 ADAMTS14 ADAMTS15 ADAMTS16 ADAMTS2 ADAMTS4 ADAMTS5 ADAMTSL3 ADAP1 ADAR ADCY4 ADH1B

Column: JEV2-14-e70164-s002.pdf-2-ADH5
Genes (26): ADIRF ADK ADM ADM2 ADORA2A ADPGK ADPRS ADRA1B ADSS1 ADTRP AFF3 AFMID AGBL5 AGL AGPAT3 AGRN AGTRAP AHNAK AHNAK2 AHR AIF1L AIFM2 AIG1 AK1 AK4 AK5

Column: JEV2-14-e70164-s002.pdf-3-AKAP12
Genes (27): AKAP6 AKAP7 AKR1B1 AKR1B15 AKR7A2 AKT1S1 AKTIP ALAS1 ALDH16A1 ALDH1A1 ALDH1A3 ALDH3A2 ALDH3B1 ALDH6A1 ALDH7A1 ALDH9A1 ALDOC ALKBH7 ALPK1 ALPK2 ALPL AMIGO1 AMPD3 AMZ2 ANAPC13 ANG PALM2AKAP2

Column: JEV2-14-e70164-s002.pdf-4-ANGPTL1
Genes (27): ANGPTL2 ANGPTL4 ANGPTL6 ANK3 ANKAR ANKFY1 ANKH ANKLE2 ANKMY2 ANKRD13B ANKRD28 ANKRD30B ANKRD35 ANKRD50 ANKRD6 ANKRD65 ANXA1 ANXA3 ANXA6 ANXA9 AOX1 AP1B1 AP1S3 APBA1 APBA2 APBA3 APBB1IP

Column: JEV2-14-e70164-s002.pdf-5-APC2
Genes (29): APOBEC3D APOBEC3F APOBEC3G APOC1 APOD APOE APOL1 APOL2 APOL3 APOL6 AQP11 AQP3 ARF3 ARF5 ARFRP1 ARHGAP20 ARHGAP22 ARHGAP24 ARHGAP29 ARHGAP42 ARHGAP6 ARHGAP9 ARHGEF11 ARHGEF37 ARHGEF4 ARHGEF40 ARHGEF6 ARHGEF9 ARID4A

Column: JEV2-14-e70164-s002.pdf-6-ARID5A
Genes (29): ARMC9 ARSI ARSJ ART3 AS3MT ASAH1 ASB5 ASB6 ASF1B ASIC1 ASPN ASS1 ASTN2 ATF3 ATG14 ATL1 ATOX1 ATP10A ATP1B1 ATP2B4 ATP5IF1 ATP6V0E2 ATP6V1E2 ATP6V1G2 ATP8B1 ATP8B4 ATRX ATXN3 BMAL2

Column: JEV2-14-e70164-s002.pdf-7-ATXN7L1
Genes (29): AVPI1 B2M B3GNT8 B4GALT1 B4GALT5 B9D2 BACE2 BAG2 BAMBI BBS2 BBS5 BCAS4 BCAT2 BCHE BCL2L2 BCL3 BCL7A BCOR BDKRB1 BDNF BEST1 BFSP1 BHLHE41 BID BIRC3 BLOC1S3 BLVRA BLVRB GPRASP3

Column: JEV2-14-e70164-s002.pdf-8-BMF
Genes (25): BMP2 BMPER BMPR1B BNC1 BOC BOLA1 BRCA2 BRIP1 BTD BTG3 BTN2A1 BTN2A2 BTN3A1 BTN3A2 BTN3A3 C11orf87 C11orf96 C12orf76 C14orf132 CFAP68 JHY RITA1 SPX TOP6BL ZFTA

Column: JEV2-14-e70164-s002.pdf-9-C14orf159
Genes (23): ARMH1 ARMH4 BACC1 BMERB1 C14orf93 C15orf61 C16orf89 C17orf67 C19orf12 C1GALT1C1 C1QTNF1 C1QTNF3 C1QTNF7 CDIN1 CZIB DORIP1 EPOP HROB INSYN1 PRMT2IP PRR29 SHFL STUM

Column: JEV2-14-e70164-s002.pdf-10-C1S
Genes (24): C2 C2CD2 C3 C3orf18 C3orf52 C3orf70 C3orf80 C5orf15 C6orf62 CA11 CFAP96 CHLSN CPLANE1 CYREN FAM241A MRNIP MTURN PIERCE1 SDHAF4 SPACA9 STKLD1 SUGCT TMEM268 ZBED8

Column: JEV2-14-e70164-s002.pdf-11-CA5B
Genes (28): CABLES1 CACFD1 CACNA1C CACNB3 CACNB4 CADM2 CADPS2 CALCRL CALHM2 CAMK1 CAMKK1 CAMLG CAPN2 CAPN5 CARHSP1 CASP1 CASP10 CASP3 CASP4 CASP6 CASP7 CASZ1 CAT CAV3 CBX4 CC2D2A CCDC112 KYAT1

Column: JEV2-14-e70164-s002.pdf-12-CCDC113
Genes (28): BBOF1 CCDC121 CCDC136 CCDC152 CCDC159 CCDC170 CCDC24 CCDC28B CCDC3 CCDC51 CCDC66 CCDC74A CCDC74B CCDC8 CCDC80 CCDC93 CCL2 CCL28 CCNB1IP1 CCNG2 CCNY CCR10 CD101 CEP83 CFAP58 IHO1 NOCT YJU2

Column: JEV2-14-e70164-s002.pdf-13-CD200
Genes (28): CD248 CD274 CD302 CD34 CD36 CD44 CD47 CD63 CD68 CD70 CD74 CD80 CD82 CD83 CD9 CDC42SE1 CDC45 CDCA7L CDH1 CDH10 CDH11 CDH18 CDHR3 CDK19 CDK8 CDKN1A CDKN2C CDNF

Column: JEV2-14-e70164-s002.pdf-14-CDO1
Genes (28): CEBPB CELF1 CELF2 CENPE CEP112 CEP152 CEP250 CEP44 CEP70 CEP78 CEP85L CERK CERKL CFB CFL2 CFLAR CGNL1 CH25H CHADL CHCHD6 CHD6 CHDH CHEK2 CHI3L2 CHN2 CHPT1 CHRDL1 CHST11

Column: JEV2-14-e70164-s002.pdf-15-CHST2
Genes (27): CHST6 CKAP4 CKMT2 CLASP2 CLCA2 CLDN1 CLDN14 CLDN5 CLEC14A CLEC3B CLIC2 CLIC3 CLIP2 CLN5 CLN6 CLSPN CLSTN3 CMBL CMKLR1 CMPK2 CMSS1 CMTM3 CMTR1 CMYA5 CNDP2 CNGA3 UTP4

Column: JEV2-14-e70164-s002.pdf-16-CNIH3
Genes (29): CNKSR2 CNKSR3 CNN1 CNN2 CNNM2 CNOT10 CNP CNTNAP1 CNTNAP3B COL10A1 COL11A1 COL14A1 COL21A1 COLEC11 COLEC12 COLGALT1 COPZ2 CORO2B COX11 COX19 CPAMD8 CPB1 CPEB1 CPEB2 CPT1A CPXM2 CRABP2 CRAT CRB2

Column: JEV2-14-e70164-s002.pdf-17-CREB3
Genes (28): BCLAF3 CCN2 CREB5 CRIP1 CRISPLD2 CRYAB CRYL1 CSDC2 CSF1 CSRNP1 CSTB CSTF3 CTHRC1 CTNNBIP1 CTNND1 CTSC CTSS CUBN CUTA CX3CL1 CXCL16 CXCL2 CXCL3 CXCL5 CXCL6 CXXC5 CXorf38 CYB5A

Column: JEV2-14-e70164-s002.pdf-18-CYB5D2
Genes (27): CYB5R5 CYBRD1 CYC1 CYGB CYLD CYP1B1 CYP46A1 CYP51A1 CYP7A1 CYS1 CYTH3 CYYR1 DAAM2 DAB2IP DACT1 DACT3 DAXX DBF4B DBI DBN1 DBNDD2 DBP DCBLD1 DCLK3 DCP1A DDAH2 DDIT3

Column: JEV2-14-e70164-s002.pdf-19-DDIT4
Genes (29): DDIT4L DDO DDX39A DDX43 DDX60 DDX60L DENND2A DENND2C DENND2D DENND3 DENND5A DEPTOR DESI1 DGAT2 DGCR6 DGCR6L DGKA DGKG DHRS7 DHX37 DHX58 DIO2 DIRAS1 DIRAS2 DIRAS3 DIS3L DIXDC1 DLG3 RIGI

Column: JEV2-14-e70164-s002.pdf-20-DMGDH
Genes (27): DNAH11 DNAJA1 DNER DNMT1 DNPEP DOCK10 DOCK11 DOCK5 DPH5 DPP3 DPY19L1 DPYSL3 DRAM1 DRAP1 DRD4 DRP2 DSE DSEL DSG2 DTL DTX3L DTX4 DUSP10 DUSP26 DUSP5 DYNC2H1 DYNC2LI1

Column: JEV2-14-e70164-s002.pdf-21-DYNLT1
Genes (27): CRACR2A DYNLT3 EBF3 EBPL ECH1 ECHDC2 ECI1 ECM2 ECT2L EDA EDN1 EDNRA EDNRB EEA1 EEF1G EEF2 EEF2K EEPD1 EFCAB6 EFNA4 EGFLAM EGFR EGR3 EHBP1 EHD1 EHD3 EID3

Column: JEV2-14-e70164-s002.pdf-22-EIF1B
Genes (24): EIF2AK2 EIF3E EIF3F EIF3H EIF3L EIF4B EIF4EBP2 EIF4EBP3 EIF5A EIF5AL1 ELF1 ELMO2 ELN ELOVL3 EMB EMILIN1 EMILIN2 EML1 EML2 EML6 EMP1 EMP2 EMX2 ENC1

Column: JEV2-14-e70164-s002.pdf-23-ENDOV
Genes (29): ENTPD5 ENTPD6 ENTPD7 EPB41L1 EPDR1 EPHA4 EPHB2 EPHB3 EPHX1 EPS8L2 EPSTI1 ERAP1 ERAP2 ERG ERMP1 ERN1 ESM1 ESPL1 ESR1 ESYT2 ESYT3 ETS1 ETS2 ETV1 ETV6 ETV7 EVI5 EWSR1 EXO1

Column: JEV2-14-e70164-s002.pdf-24-EXOC3L1
Genes (28): ARB2A ATPSCKMT EEIG2 EXOC6B EXOSC10 EXOSC7 EXTL1 EYA2 F10 F2R F2RL2 F8 FABP3 FADS2 FAHD2B FAM107A FAM110A FAM111A FAM120C FAM124A FAM131B FAM149A FAM171B FAM180A FAM180B FAM184B PABIR3 PHETA1

Column: JEV2-14-e70164-s002.pdf-25-FAM196A
Genes (25): ATOSA CALHM6 CIBAR1 DENND10 FAM219B FAM220A FAM228B FAM81A FANCD2 FANCI FANK1 FAP FAR1 INKA1 INKA2 INSYN2B LRATD2 LRRC75A SACK1G TAFA2 TAFA5 TENT5B TENT5C TLCD3A TSLIG3C

Column: JEV2-14-e70164-s002.pdf-26-FARP1
Genes (29): FAS FASN FAT3 FAXC FAXDC2 FBRS FBXL2 FBXL6 FBXO16 FBXO17 FBXO3 FBXO32 FBXO36 FBXO6 FBXW7 FCHO1 FDPS FEZ1 FGD4 FGF13 FGF14 FGF5 FGF7 FGFR1 FGFR4 FGL2 FHL1 FHL2 FHOD1

Column: JEV2-14-e70164-s002.pdf-27-FHOD3
Genes (27): FICD FIG4 FILIP1L FJX1 FKBP7 FKRP FLOT1 FLRT3 FLT3LG FLYWCH2 FMNL3 FN3K FNBP1L FNDC3B FNDC4 FOCAD FOLR3 FOS FOSL1 FOXC1 FOXN3 FOXO1 FRMD3 FRMD4A FRZB FSCN3 VEGFD

Column: JEV2-14-e70164-s002.pdf-28-FST
Genes (19): FTH1 FUT4 FUT8 FXR2 FXYD1 FZD2 FZD3 G0S2 GABARAP GABARAPL1 GABBR1 GALM GALNT11 GALNT12 GALNT15 GALNT16 GALNT2 GALNT5 GAMT

Column: JEV2-14-e70164-s002.pdf-29-GAS1
Genes (25): GAS2L3 GAS7 GBP1 GBP2 GBP3 GBP4 GCA GCH1 GCHFR GCLM GCNT1 GCNT4 GCSH GDF15 GDF5 GDNF GEM GFOD1 GFPT2 GFRA1 GGT5 GIPC2 GJA1 GJC1 GJD3

Column: JEV2-14-e70164-s002.pdf-30-GLA
Genes (29): ADGRD1 ADGRG6 GLI3 GLIPR1L2 GLIS3 GLT8D1 GLT8D2 GNA14 GNB5 GNPDA1 GOLGA4 GP1BA GPATCH11 GPCPD1 GPD1L GPD2 GPER1 GPNMB GPR158 GPRASP1 GPRASP2 GPRC5A GPSM2 GPX3 GRAMD1A GRAMD1C GREM2 GRIA3 GRIK2

Column: JEV2-14-e70164-s002.pdf-31-GRINA
Genes (25): GRIP2 GRIPAP1 GSAP GSC GSDMD GSG1 GSN GSTA4 GSTM2 GSTM5 GSTO2 GSTT1 GTPBP1 GTPBP2 GULP1 H1-10 H3-3B HAND2 HAPLN3 HAS1 HAS3 HCFC1R1 HDAC11 HDAC5 MACROH2A2

Column: JEV2-14-e70164-s002.pdf-32-HDGF
Genes (25): H2AC25 H2BC11 H2BC12 H2BC21 H2BC5 HEBP2 HECW2 HELB HELLS HELZ2 HERC6 HES4 HEXD HEXIM2 HGD HGF HHIPL1 HIBADH HIRA HIVEP1 HIVEP2 HJV HK2 HLA-A HLA-B

Column: JEV2-14-e70164-s002.pdf-33-HLA-C
Genes (24): HFE HLA-E HLA-F HMCN1 HMGB2 HMGB3 HMGCR HMGCS1 HMSD HNF1A HOMER2 HOMER3 HOXA2 HOXA5 HOXA6 HOXA9 HOXB4 HOXB8 HOXC10 HOXC5 HOXD9 HPSE HRCT1 HRH1

Column: JEV2-14-e70164-s002.pdf-34-HS1BP3
Genes (29): HS2ST1 HS3ST3A1 HS3ST3B1 HSBP1L1 HSCB HSD11B1 HSD11B1L HSD17B11 HSD17B14 HSD17B6 HSD17B8 HSD3B7 HSPA12A HSPA1B HSPA5 HSPB2 HSPB3 HSPB6 HSPB7 HYKK HYOU1 ICAM1 ICAM2 ID1 IDH1 IER3 IER5L IFI27 IFI30

Column: JEV2-14-e70164-s002.pdf-35-IFI35
Genes (28): IFI44 IFI44L IFI6 IFIH1 IFIT1 IFIT2 IFIT3 IFIT5 IFITM1 IFITM2 IFITM3 IFNAR1 IFNAR2 IFNGR1 IFNGR2 IFRD1 IFT27 IFT52 IFT80 IGBP1 IGFBP3 IGIP IGSF10 IKBKE IL10RB IL11RA IL12A IL15

Column: JEV2-14-e70164-s002.pdf-36-IL15RA
Genes (28): CXCL8 DRC10 IL16 IL17D IL17RD IL18 IL18R1 IL1B IL27RA IL34 IL4I1 IL4R IL6 IL6R IL7 IL7R ILK IMPA2 IMPDH2 INA ING4 INHBE INMT INPP4B INSR IPMK IRAK2 KLHL27

Column: JEV2-14-e70164-s002.pdf-37-IRAK3
Genes (29): IRF1 IRF2 IRF6 IRF7 IRF9 IRX3 ISG15 ISG20 ISLR ISOC1 ISYNA1 ITGA1 ITGA10 ITGA8 ITGB1BP1 ITGB5 ITGBL1 ITIH5 ITPR1 JAG1 JAK2 JAK3 JDP2 JMJD1C JMY JUNB KALRN KANK2 KANSL3

Column: JEV2-14-e70164-s002.pdf-38-KAZALD1
Genes (29): BTBD8 CEP126 ELAPOR2 IQCN JCAD KCND2 KCND3 KCNE3 KCNH2 KCNJ15 KCNJ8 KCNK15 KCNMB4 KCNQ3 KCTD1 KCTD15 KCTD16 KDELR3 KDM2A KDM5C KHDRBS3 KIAA0040 KIAA0513 KIAA1217 KIAA1549L PRORP RUBCNL SUSD6 TRMT9B

Column: JEV2-14-e70164-s002.pdf-39-KIAA1715
Genes (28): KIAA1755 KIF26B KIF3C KIF4A KIRREL1 KIRREL3 KLF10 KLF12 KLF15 KLF3 KLF4 KLHDC1 KLHDC2 KLHDC8B KLHL24 KLHL41 KLHL42 KLHL5 KLHL7 KLLN KLRG1 KPNA2 KRT18 KRT34 KRT8 KRT86 KTN1 LACTB

Column: JEV2-14-e70164-s002.pdf-40-LAMA1
Genes (28): LAMA3 LAMA4 LAMB1 LAMB3 LAP3 LAPTM4B LARGE1 LARP1 LARP6 LBH LCP1 LDB1 LDHD LDLR LETMD1 LFNG LGALS3BP LGALS9 LHFPL2 LIAS LIF LIMS1 LIMS2 LITAF LMNB2 LMO4 LMO7 P3H2

Column: JEV2-14-e70164-s002.pdf-41-LMOD1
Genes (29): LMOD3 LNP1 LNX2 LPCAT2 LPXN LRCH1 LRIG3 LRP11 LRRC15 LRRC17 LRRC2 LRRC20 LRRC28 LRRC3 LRRC34 LRRC58 LRRC61 LRRC8C LRRD1 LRRN3 LRRN4CL LSAMP LSP1 LSS LTA4H LURAP1 LURAP1L LY6E PLPPR4

Column: JEV2-14-e70164-s002.pdf-47-NALCN
Genes (28): COXFA4L2 NAMPT NAP1L3 NAPA NASP NAV2 NAV3 NBEAL1 NBPF3 NBPF9 NCAPH NCEH1 NCF2 NCKAP5 NCOA7 NDFIP1 NDNF NDUFA9 NECAP2 NEDD1 NEDD9 NEFM NEK1 NEK10 NEK6 NEURL1B NEXN NFATC2IP

Column: JEV2-14-e70164-s002.pdf-48-NFKB1
Genes (28): BEX3 NFKB2 NFKBIA NFKBIB NFKBIE NFKBIZ NFYB NGEF NGF NHS NHSL1 NID2 NIM1K NINJ1 NIPAL2 NIPAL3 NIPSNAP3B NKX3-1 NLRC5 NMB NME4 NMI NMRAL1 NMRK1 NOL6 NOP9 NOTCH2 NOXA1

Column: JEV2-14-e70164-s002.pdf-49-NPAS2
Genes (27): NPR1 NPR3 NPTX1 NQO1 NR2F2 NR4A1 NR4A3 NRIP2 NRIP3 NRN1 NRP1 NRP2 NRXN3 NSUN4 NT5C2 NT5C3A NT5DC2 NT5E NT5M NTAN1 NTM NTN1 NTN4 NUAK1 NUAK2 NUB1 NUDCD1

Column: JEV2-14-e70164-s002.pdf-50-NUDT13
Genes (29): CIMAP1B NUP153 NUP205 NUP62 NXPH3 NYNRIN OAS2 OAS3 OCIAD2 OGFR OGFRL1 OGG1 OGN OLFML3 OMD OPCML OPRL1 OPTN ORAI1 ORAI3 OSBPL10 OSBPL1A OSBPL3 OSBPL7 OSGIN1 OSMR OSR1 OTUD3 OXTR

Column: JEV2-14-e70164-s002.pdf-51-P2RX6
Genes (28): P2RY6 PABPC4 PACSIN3 PAFAH1B3 PAGR1 PAIP2B PAK1 PALM PALMD PAMR1 PANK2 PANX1 PAPPA PARD6G PARM1 PARP10 PARP12 PARP14 PARP8 PARP9 PATL1 PBX1 PCDH1 PCDH18 PCMTD2 PCNX2 PDCD1LG2 PRKN

Column: JEV2-14-e70164-s002.pdf-52-PDCD4
Genes (28): PDCD5 PDCD6IP PDE1A PDE1C PDE3A PDE4B PDE7B PDGFD PDGFRB PDK2 PDLIM1 PDLIM2 PDLIM3 PDP1 PDPN PDZD7 PDZRN3 PEAR1 PELI1 PELI2 PELI3 PFKL PFN1 PFN2 PGAM1 PGAP1 PGRMC2 PHACTR1

Column: JEV2-14-e70164-s002.pdf-53-PHEX
Genes (28): CIMAP3 JADE1 JADE2 PHF11 PHGDH PHKA1 PHKB PHKG1 PHLDA2 PHLDB2 PHTF1 PHYH PI4K2A PI4K2B PID1 PIEZO1 PIGK PIK3C2B PIK3CD PIK3R1 PIK3R2 PIK3R3 PILRA PIM1 PIM3 PIP5KL1 PIPOX PISD

Column: JEV2-14-e70164-s002.pdf-54-PITPNB
Genes (29): PITX2 PIWIL4 PKIA PLA1A PLA2G12A PLA2G2A PLA2G4C PLAC9 PLAG1 PLAGL2 PLAU PLAUR PLCB1 PLCD3 PLCE1 PLCL1 PLD1 PLEK2 PLEKHA4 PLEKHA7 PLEKHB1 PLEKHG1 PLEKHG4 PLEKHH2 PLK2 PLK3 PLP2 PLS3 PLSCR1

Column: JEV2-14-e70164-s002.pdf-55-PLSCR4
Genes (29): PLPP4 PLPP7 PLXDC2 PLXNC1 PMAIP1 PMEPA1 PML PMM1 PMP22 PMS2 PNPT1 PNRC1 PODN POGLUT1 POLA2 POLD4 POLR1B POMGNT2 POP1 POPDC2 POSTN POU2F2 POU6F1 PPA1 PPARG PPARGC1A PPFIBP2 PPIF PPIL3

Column: JEV2-14-e70164-s002.pdf-56-PPL
Genes (28): PPM1A PPM1D PPM1L PPM1M PPM1N PPP1R14C PPP1R15B PPP1R18 PPP1R3B PPP1R3C PPP1R3E PPP2R5A PPP2R5C PPP3CC PPRC1 PPTC7 PRCD PRDM1 PRDM6 PRDM8 PRICKLE1 PRICKLE2 PRKAA2 PRKCA PRKCD PRKCI PRKD2 SLC66A3

Column: JEV2-14-e70164-s002.pdf-57-PRKRIR
Genes (26): PRMT1 PRPH2 PRR15 PRR19 PRR5L PRRC2C PRRT1 PRSS12 PRSS3 PSEN1 PSG4 PSIP1 PSMA3 PSMA4 PSMA6 PSMB10 PSMB8 PSMB9 PSME1 PSME2 PSTPIP2 PTGER2 PTGES PTGIR PTGS1 PTGS2

Column: JEV2-14-e70164-s002.pdf-58-PTPDC1
Genes (28): NECTIN2 NECTIN3 PTPN1 PTPN13 PTPN14 PTPN2 PTPN3 PTPRH PTPRJ PTPRN2 PTPRR PTX3 PXMP4 PYCARD PYGB PYGM PYGO1 PYROXD2 QPRT QSOX2 QTRT2 RAB23 RAB24 RAB27A RAB33A RAB3A RAB3IL1 RAB40B

Column: JEV2-14-e70164-s002.pdf-59-RAB43
Genes (27): PLAAT4 RAB29 RABGGTA RAD9B RAET1E RALA RALGPS1 RALY RAMP1 RAMP2 RANGAP1 RAP2B RARA RARB RARRES1 RARS2 RASL11A RASSF5 RASSF9 RAVER2 RB1CC1 RBBP9 RBCK1 RBM47 RBP5 RBPMS RCBTB1

Column: JEV2-14-e70164-s002.pdf-60-RCL1
Genes (29): RCOR3 RCSD1 RDH5 RECK REEP6 RELA RELB RELN RELT RFTN1 RFX2 RFX5 RFX8 RGL1 RGL2 RGMA RGN RGS14 RGS20 RHBDF2 RHBDL1 RHBDL2 RHCE RHEBL1 RHOBTB1 RHOBTB3 RHOD RHOG RTL5

Column: JEV2-14-e70164-s002.pdf-61-RHOJ
Genes (27): RIMS1 RIMS3 RIN1 RIN2 RINL RIPK1 RIPK2 RIPK3 RNASE4 RND1 RNF112 RNF114 RNF125 RNF144A RNF144B RNF149 RNF152 RNF19B RNF213 RNF31 ROBO1 ROGDI ROM1 ROS1 RPL10 RPL12 RPL13A

Column: JEV2-14-e70164-s002.pdf-63-RPS14
Genes (25): RPS15A RPS23 RPS27 RPS28 RPS3A RPS4X RPS4Y1 RPS6 RPS6KA2 RPS8 RRAD RRAGB RRAGD RRM2 RRP12 RSAD2 RSL24D1 RSPO3 RTKN2 RTN2 RTP4 RUNX2 RYBP S100A1 S100A2

Column: JEV2-14-e70164-s002.pdf-64-S100A4
Genes (28): S100A6 S1PR1 S1PR2 SACS SAMD10 SAMD3 SAMD5 SAMD9 SAMD9L SAMHD1 SARDH SAT2 SBNO2 SCAI SCAMP3 SCAMP5 SCARB2 SCG2 SCIN SCN1B SCN3A SCN9A SCO2 SCP2 SCRG1 SDC1 SDC2 SDC4

Column: JEV2-14-e70164-s002.pdf-65-SDK1
Genes (27): SEC14L5 SEC16B SEC23B SELENOM SELENOP SELENOW SEMA4B SENP7 SENP8 SEPHS1 SERGEF SERINC5 SERPINB2 SERPINB7 SERPINB8 SERPINB9 SERPINE1 SERPINI1 SESN1 SESN3 SETBP1 SETDB2 SETMAR SFRP1 SFRP4 SFXN3 SGCD

Column: JEV2-14-e70164-s002.pdf-66-SGCG
Genes (29): SGIP1 SGMS2 SH2B3 SH2D5 SH3BGRL3 SH3BP5 SH3D19 SH3RF3 SHB SIN3A SIRPA SIRT2 SIRT3 SKIL SLAMF8 SLC11A2 SLC13A3 SLC15A3 SLC16A3 SLC17A5 SLC18A2 SLC18B1 SLC1A1 SLC1A3 SLC1A7 SLC22A23 SLC24A2 SLC25A21 SLC25A22

Column: JEV2-14-e70164-s002.pdf-67-SLC25A28
Genes (29): SLC25A37 SLC27A3 SLC28A3 SLC29A1 SLC2A1 SLC2A11 SLC2A13 SLC2A5 SLC2A6 SLC2A9 SLC35A4 SLC35F2 SLC35F5 SLC37A1 SLC38A1 SLC38A11 SLC38A2 SLC38A4 SLC38A5 SLC38A6 SLC39A10 SLC39A14 SLC39A8 SLC39A9 SLC41A2 SLC41A3 SLC43A1 SLC43A2 SLC43A3

Column: JEV2-14-e70164-s002.pdf-68-SLC47A1
Genes (28): SLC48A1 SLC51A SLC6A9 SLC7A1 SLC7A7 SLC8A1 SLC8A3 SLC8B1 SLC9A8 SLC9A9 SLCO3A1 SLFN11 SLFN12 SLFN13 SLFN5 SLIT2 SLITRK4 SLN SMAD1 SMAD6 SMAD9 SMAP2 SMCO4 SMIM10 SMIM8 SMKR1 SMO SMOC2

Column: JEV2-14-e70164-s002.pdf-69-SMPD2
Genes (21): MTCL1 MTCL3 SMPDL3A SMPX SMURF1 SNAI2 SNCAIP SNRNP25 SNRPA1 SNRPN SNTA1 SNTB1 SNURF SNX21 SNX25 SNX30 SNX5 SNX9 SOCS1 SOD2 SORT1

Column: JEV2-14-e70164-s002.pdf-70-SOX15
Genes (28): SOX9 SP100 SP110 SP140 SP140L SPATA13 SPATA20 SPATA4 SPATA7 SPATC1L SPEG SPHK1 SPIRE1 SPOCD1 SPON2 SPPL2A SPRY2 SPRY4 SPSB1 SPTLC2 SQLE SQOR SQSTM1 SREBF1 SREBF2 SRGN SRSF2 SSBP2

Column: JEV2-14-e70164-s002.pdf-71-SSFA2
Genes (26): SSTR1 SSX2IP ST13 ST3GAL1 ST3GAL5 ST6GAL1 ST8SIA1 STAC STAP2 STARD4 STARD9 STAT1 STAT2 STAT3 STAT4 STAT5A STAT6 STC1 STIM2 STK10 STK32B STK33 STOML1 STON1 STON2 STPG1

Column: JEV2-14-e70164-s002.pdf-72-STX10
Genes (26): STX11 STX1A STX4 STX7 STXBP2 SUN1 SUOX SWI5 SYBU SYNE2 SYNGR1 SYNGR3 SYT11 SYTL2 TAGLN2 TANGO2 TAP1 TAP2 TAPBP TAPBPL TBC1D4 TBC1D9 TBL1X TCAP TCEA2 TCEA3

Column: JEV2-14-e70164-s002.pdf-73-TCEAL4
Genes (28): ELOA TCEAL7 TCEAL8 TCF7 TCFL5 TCP11L2 TDRD7 TEK TET3 TFAP4 TFPI2 TGFBR3 TGIF2 TGM1 THBD THBS2 THNSL2 THRA THRB TIAM1 TICAM1 TIFA TIMELESS TIMP4 TJP2 TLCD1 TLDC2 TLE4

Column: JEV2-14-e70164-s002.pdf-74-TLN2
Genes (28): CEMIP2 NEMP1 NEMP2 PGAP4 SLC9D1 STING1 TLR3 TM9SF4 TMC7 TMEM100 TMEM106A TMEM106B TMEM106C TMEM117 TMEM121 TMEM130 TMEM132B TMEM132D TMEM140 TMEM165 TMEM171 TMEM185B TMEM200A TMEM200C TMEM204 TMEM217 TMEM229B TMEM240

Column: JEV2-14-e70164-s002.pdf-75-TMEM25
Genes (29): DMAC1 TLCD4 TMEM256 TMEM35A TMEM38A TMEM42 TMEM45A TMEM62 TMEM63B TMEM64 TMEM71 TMEM86A TMEM9 TMEM91 TMEM98 TMOD2 TMPRSS9 TMTC2 TMX4 TNC TNFAIP2 TNFAIP3 TNFAIP6 TNFAIP8 TNFRSF10A TNFRSF10B TNFRSF10D TNFRSF11B TNFRSF14

Column: JEV2-14-e70164-s002.pdf-76-TNFRSF19
Genes (29): TNFRSF1B TNFSF10 TNFSF13B TNFSF15 TNFSF4 TNFSF9 TNIP1 TNIP3 TNNC2 TNNI1 TNNT1 TNNT3 TOB1 TP53 TP53BP2 TP53INP1 TP53INP2 TP63 TPCN1 TPD52L1 TPPP3 TRABD2A TRADD TRAF1 TRAF2 TRAF3 TRAF3IP2 TRAFD1 TRANK1

Column: JEV2-14-e70164-s002.pdf-77-TRAPPC2L
Genes (29): TREH TREX1 TRIB2 TRIB3 TRIM14 TRIM16 TRIM2 TRIM21 TRIM22 TRIM25 TRIM26 TRIM34 TRIM38 TRIM45 TRIM47 TRIM5 TRIM56 TRIM69 TRIM7 TRIM8 TRPA1 TRPC4 TRPM4 TSC22D3 TSGA10 TSPAN1 TSPAN12 TSPAN2 TSPAN5

Column: JEV2-14-e70164-s002.pdf-78-TSPAN6
Genes (27): BLTP3A TST TTC3 TUB TUBA1C TUBB3 TUBG1 TUFT1 TWIST1 TXNDC16 TYK2 TYMP UACA UBA7 UBE2E3 UBE2L6 UBE2Z UBE3D UBQLN2 UBTD1 UGCG UGP2 UHRF1 ULK1 UNC13A UNC93B1 UNKL

Column: JEV2-14-e70164-s002.pdf-81-ZC2HC1A
Genes (28): ZC3H12A ZC3H12B ZC3H7B ZC3H8 ZC3HAV1 ZCCHC14 ZCCHC2 ZCCHC24 ZDHHC23 ZFAND1 ZFHX2 ZFP1 ZFP2 ZFP30 ZFP69B ZFPM2 ZFYVE21 ZFYVE26 ZG16B ZIC1 ZMAT3 ZMIZ2 ZMYM1 ZMYM5 ZNF138 ZNF185 ZNF254 ZNF277

Column: JEV2-14-e70164-s002.pdf-82-ZNF285
Genes (28): ZNF331 ZNF33B ZNF345 ZNF365 ZNF385A ZNF385D ZNF391 ZNF395 ZNF415 ZNF425 ZNF436 ZNF441 ZNF449 ZNF521 ZNF540 ZNF556 ZNF581 ZNF587B ZNF589 ZNF596 ZNF610 ZNF616 ZNF618 ZNF624 ZNF684 ZNF704 ZNF709 ZNF713

Column: JEV2-14-e70164-s002.pdf-83-ZNF763
Genes (8): ZNF774 ZNF84 ZNF844 ZNF883 ZNFX1 ZNRF1 ZRANB3 ZSWIM4
